Paper: PMC3016394
Gene lists read by software from the paper's tables and supplementary files (Rummagene). Names were converted to human gene symbols, whatever the organism studied; row order is not kept.

Column: 1471-2172-11-61.nxml--Gene_Symbol
Caption: PCR amplification reactions were carried out in a total volume of 8 μl containing **2**  Sequences and exon locations of qPCR primers, amplicon lengths, PCR efficiencies and correlation coefficientsGAPDHSDHAHPRTIL8TNFIL17AIL17FIL21IL22IL26IL1BIL6TGFB1IL23ASTAT3CCR6CCL20RORCRORC(RORC1)
Genes (18): CCL20 IL17F HPRT1 IL26 RORC IL1B GAPDH IL22 CXCL8 TNF CCR6 IL23A STAT3 IL6 TGFB1 IL17A IL21 SDHA
